Paper: PMC8431617
Source: Rummagene, which extracts columns of genes from supplementary tables. Genes are given as human symbols even where the study used another organism, and not in the table's order.

Column: ijerph-18-08923.nxml--Level_of_Injury
Caption: study. Five participants presented with cervical lesions, two with thoracic, and one with lumbar (**Table 1**)  Participant characteristics. Participant’s sex, age, level of injury, time since injury in years, and American Spinal Injury Association (ASIA) Neurological Classification of Spinal Cord InjuryT4C2C6C5L4T10C4-
Genes (5): C2, C5, CD4, C4A, C6
